Paper: PMC9552117
Source: Rummagene, which extracts columns of genes from supplementary tables. Genes are given as human symbols even where the study used another organism, and not in the table's order.

Column: mmc1.xlsx-Table_S1-Gene
Caption: TableS1MolecularDockingQuantitative structure-activity relationship (QSAR) prediction for monosodium glutamate (MSG)
Genes (30): ESR1, RHOA, PTGFR, GLS, NFKB1, PIK3CA, FOXO1, CASP9, MAPK1, GLUD1, PTGES, CCL2, OXTR, IL6R, AGTR1, MT-CO2, BCL2A1, TNF, NQO1, IL1B, PTGS2, AKT1S1, IGF1R, TYR, CASP3, BAX, ESR2, CASP8, MIF, IKBKB
